Paper: PMC12840594
Gene lists read by software from the paper's tables and supplementary files (Rummagene). Names were converted to human gene symbols, whatever the organism studied; row order is not kept.

Column: genes-17-00085.nxml-Table_1-Gene
Genes (12): MT-ATP6, MT-ATP8, MT-CO1, MT-CO2, MT-CO3, MT-ND1, MT-ND2, MT-ND3, MT-ND4, MT-ND4L, MT-ND5, MT-ND6
